Paper: PMC11796135
Gene lists read by software from the paper's tables and supplementary files (Rummagene). Names were converted to human gene symbols, whatever the organism studied; row order is not kept.

Column: 13045_2025_1667_MOESM1_ESM.xlsx-Sheet1-Supplementary_Table_1_SCLC_signature_genes
Genes (349): PRDX1, ZFP57, CCDC86, CD151, NUDT16, TPMT, ST6GALNAC4, MCCC2, DNAJC5, PIGT, ELL3, CAPZA2, YRDC, PIM2, RASSF4, ENO1, PLK3, CYB561, B4GALT4, ITGB5, MST1R, RILP, BCKDHB, PI15, SLC35A2, FBXW5, STX3, PLLP, ULBP2, AKIRIN1, MID1IP1, MT1A, UBL3, CTSA, EPHA8, MAP2K1, FOXQ1, TBC1D9B, SERPINA1, MAN2B2, AMBRA1, SPAG4, EVPLL, TAF12, TCN1, HTR1B, TAGLN2, IL13RA1, BPNT1, ZNF655, PKDCC, CXorf49B, UGDH, TNFRSF10C, TMEM176A, ALG1, CES2, MCRIP2, F8A2, PPFIA1, SLC29A2, CYB5B, PDCD6IP, MED18, EEF2KMT, LFNG, HLA-F, RPL7L1, POMP, EPS15, CBFB, FHOD1, HTATIP2, TTC39A, MRPL49, CEACAM16, CHPF, SESN2, SYPL1, SLC27A5, VTI1B, F12, RNPEPL1, AFG3L2, C1orf210, EIF4G1, DHX32, SLC25A38, TMED9, SEMA4G, GOLT1A, IRAK1, IBTK, ARPC4, YARS1, NDFIP2, NAPEPLD, GSTK1, STK10, HFE, SSH3, EML3, GCNT1, RACK1, TCTA, TERF2, SLC50A1, TRUB2, F8A3, DNPEP, PDIA3, VPS37C, HPS6, PWP2, SLC39A1, MT1E, DUSP3, OCLN, PSMB2, UNC93B1, GLE1, FUCA1, NR2F6, BCAP31, YKT6, OSBPL2, UNC5CL, IFRD2, NOP16, ZFYVE27, MRPS18B, NR1D1, CTTN, GRK6, AIRIM, BLTP2, PCYT2, BATF2, MAVS, PDHB, GANAB, PPT1, IMPDH2, TFDP1, PLOD3, CD19, ARMC10, VPS4A, PDF, UTP4, FAHD1, FLNB, RNF6, ADAM15, ZNHIT1, SLC35D2, MT1M, CHCHD4, NDUFAF2, VDAC1, MAN1A1, EPCAM, PPL, MT1X, SCO1, CASP3, HPS1, LEPR, CSTPP1, GALE, SERINC3, CENPB, HLA-A, POLD4, MGST2, PTRH1, ACY1, TNFRSF10D, APEH, AVPI1, NQO1, KLHDC4, SIPA1, LAMP1, STN1, ELMO3, ENTREP2, WDR59, MLPH, GSTO1, CCK, FAM185A, FADD, PEX7, TMEM150A, ELOVL1, RDH12, PTK6, CSRNP1, OXSR1, HCST, DUSP9, IP6K1, PRICKLE3, GHDC, NAIF1, PIK3AP1, SLC75A1, SERPINB6, FRAT2, IARS2, TRADD, NIP7, CTSD, MRPL41, NADSYN1, NOB1, MACROD1, EIF3I, ATP5IF1, TOMM34, ZDHHC12, COG8, EBNA1BP2, SLC7A1, TRNP1, ZFYVE28, CLIC1, SQLE, ATRN, SLC16A8, LDHA, DOCK3, GCLM, PRDX3, HSP90AB1, SAP18, GNPNAT1, IQCE, LDHD, BDH1, RSPO4, TMEM141, CSNK2A2, RFK, HGD, PHPT1, ASL, PLGLB2, PDSS2, FBXO9, SLC25A26, CLTB, SLC38A7, RPN1, VPS33A, MFN2, MUC13, VAMP7, CLEC3B, COX15, RALB, PAQR8, AP1M2, NEURL2, ECHS1, ALAS1, GGTLC2, NDUFB8, KLHL21, INTS5, CANX, IQSEC1, RAB22A, AAGAB, ALG3, FASTKD4, CMTM4, IGSF8, LSM10, RAP1A, SLC25A13, SDCBP2, GPR152, VAMP3, SMURF1, CRACR2B, PRR7, CSAG2, GALNT7, CAPN9, GALNT12, HEXA, SLC35C1, PRELID3B, NOC3L, TMEM38A, MYCBP, MAP2K3, THBD, SLC12A9, CUL4A, CXorf38, CLINT1, APRT, HDAC11, MGAT4B, BTN1A1, ACAA1, GNA12, POR, SEH1L, SFXN4, OGDH, AOX1, DEPP1, ABHD14B, ARPC1B, LRCH4, MTFMT, GFUS, CLDN7, VGF, PHETA1, ATP5MK, CDK7, MRRF, DVL1, UQCC3, BLOC1S2, MT2A, PSMB10, OAT, HLA-DOB, CSH2, KIF9, NAT1, EIF3A, LARGE2, C5orf15, GULP1, NMT1, NOC2L, EIF5A2, TMED1, GRN, VDAC2, SYVN1, SQSTM1

Column: 13045_2025_1667_MOESM1_ESM.xlsx-Sheet1-Unnamed_1
Genes (223): RAP1GAP, DNAH7, MGAT4B, GDA, PLEKHG1, KNG1, TLL1, HIVEP1, ASAP3, SMPDL3B, XDH, SMARCA2, SGMS2, ARRDC2, F2R, FAT1, WDR19, DEGS2, CCDC120, VASP, SLC18A1, SPHK1, NOS1, ST14, LFNG, STARD10, HECW2, TEAD3, PRKAG2, TP53INP1, CAPN5, KCNH6, MARVELD3, IFITM1, SLC11A2, AP1G2, SMAD3, POR, PRKCH, TMEM108, ADH1C, SLC25A33, CAPSL, GALNT1, PLB1, TMEM86A, FHIP1A, RXFP1, FAM124A, FGG, FAM171A2, NET1, ERCC4, IGF2BP2, IL6R, ILDR1, GDF15, PROM2, GRB7, FZD6, KRT18, PROM1, OTOP3, OASL, VWF, FNDC3B, LMBR1, PDLIM4, REEP6, SLC16A6, PPL, FANK1, RNF130, KIAA1217, ITGA3, EPN3, TTC39C, CHID1, TRPM4, ARHGEF38, PKD1L1, IL10RB, KCNJ8, RREB1, SACK1H, ARSG, FREM2, SDR42E1, TNFRSF11A, TACC2, STK33, HPN, KRT80, TMEM177, ATP2A3, STAT5A, LPIN3, SCNN1A, TNK1, H6PD, NFATC1, PLCG2, ROBO4, ART3, DENND2B, MYO5B, CPPED1, RNF149, SBK2, RRBP1, RNF128, XBP1, MEGF11, PITX1, ARAP2, ARHGEF37, SLC44A3, ORM2, RHBDF2, NDRG1, CPNE2, NEIL1, RORC, GBP6, GDPD3, NUPR1, VGLL4, SEC24D, SBNO2, ZBTB7B, ERRFI1, CITED4, CALML3, CATSPERG, SPRY1, ELMO3, SERINC3, ESPN, ARHGAP44, PLEKHG6, XRRA1, FLAD1, F11R, FOXJ1, MTUS1, PTP4A3, GNPTAB, NADK, TMPRSS13, GYS1, FGD4, DSP, NWD1, CATSPERE, STRIP1, HID1, ABHD13, HES6, SMARCD2, LLGL2, BSPRY, TNFRSF12A, SPATA6, RBBP8NL, SURF4, WIPI1, TTC39A, NTSR2, PTPN1, PRICKLE2, SCN3A, ANGPT2, TES, LY6E, TMBIM1, MEF2C, MAP7, MSLN, DTNA, MESP1, NAIP, RHOU, INPP5J, NBEAL2, CATSPERD, SMPD1, PSD4, ZDHHC1, CHRDL2, S100A6, ABCC1, CELF3, NOL9, SLC25A1, TRPC4, DVL1, PRR15L, C4A, MET, ANXA4, NHSL3, FXYD3, CYB561, IER3, SMTNL2, SLC12A8, BCL6, ABCC4, RAPGEFL1, TSPAN1, PLEKHA4, TNS3, TNC, ERN1, KCNK1, PDGFB, IGFBP5, FOCAD, LCN2, CDH1, CERS2, MEFV, ETS2

Column: 13045_2025_1667_MOESM1_ESM.xlsx-Sheet1-Unnamed_2
Genes (335): CDC20, SNRPA1, H4C3, LBR, POLD1, NCAPD2, ASPM, COL9A2, LRRTM4, NT5DC2, ROBO1, PSRC1, CENPF, CPAP, CCNF, E2F8, GTF3C5, SLC20A1, CEP128, CERS6, TUBA1B, CDCA8, LRRC4B, IGF2, SACS, CLIP3, GALNT16, EXOG, CELF2, SACK1D, NUF2, FRMPD4, NAV1, OLFM1, MIS18BP1, NR2F2, HUNK, TLN2, NALCN, CUX2, NEIL3, SHC2, SMARCA5, UNC5A, STRN4, RBBP4, ARK2C, CENPE, KHDRBS1, ELAVL4, DNAJC8, RFC4, MTCL2, PHC2, ADRA1B, KIF23, BCAT1, PKP4, KIF2C, PRC1, CLSPN, DPYSL2, H2BC3, HNRNPDL, RPS6KA5, PLK1, U2SURP, ROCK2, MAPK8, PRIM1, PLEKHH2, MCM5, FAM135B, NCAPG2, FHOD3, NTN4, SPOCK1, YARS1, CHN1, SMC2, POFUT3, RHOBTB3, CTNND2, RCC1, USP29, ARHGAP20, PXDN, DLGAP5, TDRD6, CORO2B, BUB3, GRIA4, FAM217B, SYT10, CDC25B, RBP4, MFAP2, RRM2, PSAT1, TUBB, SERPINE2, H3C13, B3GAT1, KIFC1, TRIM8, SLC8A1, HMGB2, WDHD1, COL6A6, BAP1, UMOD, GPBP1, CHN2, PTPRO, LSM14B, APC2, CNR1, DCX, BCOR, DENND5A, RRP15, CNTN3, TPBG, TTC9B, PUM1, SKIDA1, MAP4K4, PLD5, EPHA3, PODXL2, DLL3, KDM8, PBX3, EFNA5, GABRA1, CACNG7, POLQ, WDR82, GRIA2, PMP22, NRCAM, CRB1, ZNF510, STMN4, ST8SIA2, HAP1, SDC3, DBF4, DLL1, DGKI, ANLN, NLGN1, HNRNPR, TGFB2, ARID1A, APPL1, LIG1, FOXM1, ZDHHC2, PAK5, USP11, KIF14, FBXO5, PABIR2, RBMY1A1, CDHR1, CIT, NCAPH, MEAF6, KITLG, PRKCB, CACNA2D1, GNAS, BAZ1B, EYA3, ZBED3, TRIM36, USP13, PLEKHG4, ABCG4, TERF1, ARHGAP11A, CRABP1, SLC38A5, TROAP, MFNG, PTP4A2, DCC, TRO, POU3F1, GRM3, DPP6, DCHS1, MYH6, TUBE1, CEP170, ITSN1, ZEB1, ZW10, EML5, SPTAN1, AKT3, MYBL1, CDKN2C, NDC80, GRM7, LRCH2, ASTN1, MYT1L, TAGLN3, SPC25, SLC29A1, PSIP1, HNRNPH3, NCAPD3, E2F7, DTL, PURG, NUP107, SF3A3, FEZ1, MKI67, HSPA8, KIF4B, CDK5R1, CSRP2, DLGAP3, KIF22, CFL2, WDR76, VAT1L, OSR1, TLCD3B, LANCL2, POFUT1, DOCK10, KMT2A, SNX30, NDST3, MYH10, CDCA2, H1-0, ESCO2, ASAP1, CSMD2, RBM18, RYR3, MTUS2, RB1, TTBK1, FRMD4A, PHIP, OBSL1, CDK1, PEG3, CKAP5, KCNJ6, DMWD, CCNA2, FAM131B, KIF18B, MYO9A, ATAD2, NNAT, KCNQ5, KIF13B, XPO7, SEMA6D, PRR11, RACGAP1, VAV2, SDK2, PTPRU, KLHL13, TSHZ2, HDAC1, MEX3B, CUX1, CAND2, MPPED2, HSP90AA1, PIF1, H3C15, NPM2, USP44, MYO1A, RASAL2, TUB, TTC3, PAX1, PDE8A, SLC6A5, UBE2C, H2AC11, PPP1R18, DRD2, PPP1R1A, TOP2A, PLK4, SFPQ, PHACTR4, TPX2, SIPA1L2, THBS4, DEK, KIF15, NPY1R, SFMBT1, CCDC39, SMC4, FAM167B, LINGO1, PDE8B, CDH4, TYMS, PDS5B, CCDC88A, E2F2, DENND5B, RO60, BARD1, EZH2, IPMK, DLG5, NCAM1, RYBP, DDC, SEMA5B, GPC1, BCL7A, CNTN4, KIF11, TIGD3, MBIP, GNL2

Column: 13045_2025_1667_MOESM2_ESM.xlsx-Sheet1-Supplementary_Table_2_List_of_potential_key_drivers_for_signature_genes
Genes (15): CHPF, UNC93B1, GRN, SBNO2, QSOX1, KRT8, PFN1, MYO1C, CYBA, LRP10, PLD3, MAN2B2, CTSD, ST6GALNAC4, JUP

Column: 13045_2025_1667_MOESM3_ESM.xlsx-Sheet1-Supplementary_Table_3_GRN_assocated_genes_in_50_CCLE_SCLC_cell_lines
Genes (332): CITED1, WFS1, TFAP4, OSGIN1, TMBIM4, MGAT1, SQSTM1, ARK2C, SP140L, EFCAB14, ASL, UNC93B1, CCPG1, CKB, CALCOCO2, HSPA5, ADGRL1, TRIM21, ABCD1, UBTD1, GALNT4, PARP14, CTSO, LMO2, PLD1, TMEM138, ACYP1, CD151, GLB1, LMAN2, SALL2, PRSS23, SLAIN1, IFI35, JADE2, GBA1, DUSP26, EDEM2, ADD2, TUBA1A, ATP6V0E1, CSTF3, CIPC, SLC35A2, PIGK, ENPEP, FURIN, DUSP6, PIGT, CENPV, SLC8B1, CLVS2, C11orf24, RRBP1, BLVRB, ATP2B3, STAT6, HPRT1, SLC67A1, SMIM11, DENND10, P3H1, HPS1, RPS6KA5, SLC1A2, DOCK6, FANCL, UNC5B, NUDT8, SEL1L, AP5B1, NOMO1, DHPS, AIFM2, ADAM22, EVL, NALCN, SLC38A10, ARSD, RPS6KL1, H6PD, VMP1, B4GALT7, SPTBN2, PAPSS2, LZTS1, LAMB2, EHBP1L1, ADAM8, SLC4A2, PRX, MYO1C, LRP10, DUSP3, CD63, RAB33A, PHYH, ILF3, FGFRL1, FOXO6, PLOD1, SSRP1, TMBIM1, SYN1, MEX3A, ERLIN1, SEC23IP, TWF1, C1orf226, NOS1AP, GTPBP1, SPATA46, KCTD11, DSCAM, LASP1, BEND5, TMOD2, POFUT2, KIAA1549L, TMBIM6, CD40, DOLK, ITGAV, NFE2L1, PAK5, NEU1, PBXIP1, SURF4, FKBP9, PRR13, NID1, RALB, ENO2, NUCB1, GRN, RER1, RNF213, PRCP, MATCAP2, ACTR3B, ARL1, CTSD, POLD4, SHC1, NSG1, RTN1, FNDC3B, GPRC5B, MYT1, HNRNPA1, SEZ6, RAB43, ITGB5, SNX33, ZNF496, TMED2, TXNDC12, TRMT9B, DDOST, TLCD3B, PKIA, NDUFB11, TAP1, ORAI3, TIAM1, P4HA2, FAM107B, HSP90B1, LRPAP1, NPC2, HLA-E, TMEFF1, TCF4, ZFP36, SERPINB6, LRP5, MAST1, RHBDF1, ISG15, ATRN, LAMP2, REEP1, CRACD, RPS11, SLC39A7, TMEM63A, PLOD3, IFITM2, HNRNPA1L3, PPIC, ARHGDIG, TMEM267, KCNH4, LIPA, PPP1R3B, ZDHHC16, CREB3L1, NFKBIZ, FPGT, WBP1L, TMED10, MYL12A, PPIB, TBC1D24, COQ10B, GNS, PLA2G15, ETV4, TUBGCP4, NOMO2, LHFPL2, FAM114A1, TM9SF3, NQO1, MAN2B2, MYL12B, PDIA3, PSAP, NPTN, AUTS2, DCX, COQ8A, USP7, CTSA, PDXP, CHPF, SLC44A2, PTPRZ1, MLEC, TMEM144, NFKB2, LLPH, OS9, ERGIC3, CIB1, SMAGP, SERTAD3, CAMK4, SH3D19, MYT1L, MAP3K8, RCL1, THEMIS2, PIK3R2, MAPT, PLBD2, ARPC3, HFE, SHISA4, RNF138, SDF4, MRAP2, SNX14, GPM6B, MICA, TMEM127, KDM1A, AKR1E2, C5orf15, CORO1B, IL10RB, CDK5R1, NTN3, TMED9, ARRB2, RBMX, ATP6AP2, UEVLD, TNFSF12, SUOX, SDSL, PROS1, AGPAT4, KIF21B, ADAM9, KCNK2, AMOTL1, SLC24A5, CNIH2, ABCC3, ACADVL, TM2D2, SUMF1, ACP6, KDM1B, TOMM20, OPHN1, TPP1, POMGNT1, SLC61A1, KCNE4, DPYSL2, SYN2, SMIM1, TNPO2, DAZAP2, DPYSL5, SLC10A3, BHLHE22, TMCO4, STAT1, HEXA, SERTAD1, NQO2, PLIN3, PCYT1A, SHF, RHOC, SIDT2, KIF5C, FICD, ERLEC1, TCTN3, SOAT1, ANO10, PDIA4, CTBS, TRADD, ISG20, STX4, ANK3, SPATA20, WDR55, LHPP, P4HB, GLMP, PPP1R3D, IBTK, IGFBPL1, TAGLN3, RAB32, RAB3A
